Paper: PMC1978506
Source: Rummagene, which extracts columns of genes from supplementary tables. Genes are given as human symbols even where the study used another organism, and not in the table's order.

Column: 1471-2105-8-301.nxml--Ensembl_Gene_Id
Caption: each nsSNP to be classified into one of three classes of allele frequency. Only 2**3**  Deleterious nsSNPs in dbSNP. Mutations in dbSNP with MAF > 5% predicted to be deleterious by at least four of the methodsGCATCHI3L1MKI67OR1F1ADHFE1ANXA11ALDH1B1RHBGKRTHA2MYH13GBE1DKKL1STK36SDCBP2OR52R1EIF2AK3ITGA11HTR3BOR12D2HMMRANXA9APBB3CLTCL1RNASE7CARD15SAT2PRODHunknownOR5R1RAMP3ITGALPNLIPRP1
Genes (28): ANXA9, MKI67, CHI3L1, ITGAL, RAMP3, SDCBP2, ADHFE1, PRODH, STK36, GCAT, SAT2, DKKL1, CLTCL1, APBB3, HTR3B, RNASE7, GBE1, KRT32, PNLIPRP1, OR1F1, MYH13, HMMR, ALDH1B1, RHBG, ITGA11, EIF2AK3, ANXA11, NOD2

Column: 1471-2105-8-301.nxml--Hugoname
Genes (31): HTR3B, ADHFE1, HMMR, RHBG, SAT2, OR1F1, OR12D2, STK36, ANXA11, RNASE7, RAMP3, EIF2AK3, ANXA9, APBB3, MKI67, OR52R1, CHI3L1, ITGA11, GCAT, ITGAL, PRODH, GBE1, KRT32, CLTCL1, MYH13, ALDH1B1, PNLIPRP1, SDCBP2, NOD2, OR8U3, DKKL1
